Paper: PMC8883049 (part 2 of 2)
Source: Rummagene, which extracts columns of genes from supplementary tables. Genes are given as human symbols even where the study used another organism, and not in the table's order.

Column: Table_14.xlsx-all_targets_in_YQHY-Target
Caption: Click here for additional data file
Genes (1295): FABP5, SLC1A2, MCHR1, CHRND, PRKCH, KDM3A, DPP9, HEXB, PIN1, CYP2B6, EBP, DHODH, FPR2, DAO, ADRA2C, CDKL5, AVPR2, PIM1, PDE6A, RORB, ERAP1, ALDH5A1, SSTR2, DSTYK, AKR1C4, CYP27A1, ADK, SPHK1, MTTP, BAD, NTRK2, DUSP1, TPMT, ADCY1, LYN, SLC1A1, FGFR3, FABP1, PTPA, TGFB1, MMP25, SPHK2, NPY5R, BACE2, NR1I2, AR, CDC7, PRMT1, LIPC, TUBB1, CA5A, FABP3, GSR, GCG, SLC6A1, AMY2A, TAOK1, PDK1, GABRA5, BRS3, TRPA1, CLK4, NOS2, CTSL, ITPR1, ADRA1A, NFKB1, PGGT1B, TACR1, DHFR, TEK, CYSLTR1, ACACA, SORT1, EGLN1, ELAVL1, NTRK3, ADRA1B, SREBF2, NEU2, KIT, FAP, PTGER4, PTPN22, PMM2, PSMG3, CASK, MIF, QPCT, GRM6, EDNRA, MELK, NPY1R, CASP7, LGALS8, CSNK2A2, PLA2G1B, F3, CYP3A4, F9, ADRA1D, SLK, PLAA, GRM5, PIK3CD, HMGCR, SLC13A5, CTSF, ALK, MAP3K12, SLC19A1, HDAC11, SGK1, HPGD, ADH1A, TGM2, PTAFR, TERT, OPRK1, GRIK1, EIF4H, SLC22A12, MGAT2, SLC47A1, SELE, FUT4, PRF1, AMPD1, FLT1, S1PR4, PTGIR, GRM8, BAZ2B, DRD5, AKR1B1, HLA-DRB1, AKR1C3, LGMN, PER2, PDE6D, TREH, GRIA4, KIF11, JUN, CACNA2D1, PIK3C2G, P2RY1, PPARG, CCKAR, PRKG2, PHLPP2, CNR2, MTAP, NOX1, ROCK1, CHRM3, HRH3, IKBKE, MKNK1, KNG1, CTSD, XDH, IMPDH2, GPR17, P2RY6, AVPR1A, NPEPPS, PITRM1, HTR7, CYP51A1, PCNA, ERAP2, ASNS, TNIK, MAPT, FPR1, ENPP2, F10, GPR84, KCNH2, SLC37A4, PGK1, RIPK2, EIF2AK3, CBFB, ATM, ACE2, BCL2L2, TGFBR1, BMP1, RPS6KA4, PPP2CA, TBXA2R, CALCA, ASAH1, BIRC5, LCK, GABRA3, HTR4, KMT5A, RELA, PIK3C3, PRMT6, G6PC1, GAPDH, IGFBP4, BCL2A1, OPRM1, NOD1, HRH2, PTPN6, PRKCB, NPY2R, DRD1, SMARCA4, AHR, SCD5, CAMK2B, RARS1, NPFFR1, NFE2L2, STK3, MC4R, HIF1AN, MST1R, HMOX1, CDC25C, ADRB2, REN, CDA, ALOX12, PTGER1, PTPRS, CACNA1C, HSP90AA1, IL2, PLA2G10, LIMK1, MLX, POLK, APEX1, RPS6KA3, COXFA4, HSD3B1, GSK3A, FLT4, RASGRP3, HLCS, PFKFB3, LSS, ATR, MEN1, FEN1, MAG, NPBWR1, PDE7B, C5AR1, F12, CHEK1, MMP9, NR3C1, CYP2D6, EP300, OTC, JAK3, LGALS1, F2R, HDAC2, HTR1F, PLA2G6, PRKCG, LPL, ME1, BBOX1, ROS1, BMPR1A, PRMT8, FAAH, RNASE1, NUDT1, GSTK1, HSPA5, P2RY4, PRKCD, EPAS1, GDA, PTPRA, YWHAG, MMP13, PARP2, CPN1, PTGES2, ALPL, AGPAT2, ST3GAL3, PDK3, IGFBP2, FKBP1A, KCNK2, HSD3B2, CTSB, LGALS4, CASP8, CTSC, NISCH, ADAM10, DAGLA, LDLR, VDR, P2RY2, ACLY, ADRB3, MGMT, MMP16, GCKR, IL6ST, YES1, PPIG, ITK, PPM1A, GPR18, HTR2A, CYSLTR2, HLA-DRB3, SLC5A4, ADH4, CD22, DNM1, ST6GAL1, CDK2, ACHE, TRHR, RPS6KB2, KCNN2, PIP4K2C, NPY4R, MMP2, PRKACB, PRKCA, SRD5A1, EZR, CTSK, EGFR, HPRT1, EPHX2, QDPR, CSF1R, CCR5, IL1B, EPHB4, CCR2, HPGDS, NAAA, MAST3, AKR1A1, CASP1, NRAS, BCL2L1, NADK, HEXA, IRAK4, BLK, GPER1, SIGMAR1, PLA2G2C, ADAMTS5, HDAC3, KDR, KDM5B, SLC8A1, CYP19A1, MAPKAPK5, RET, MAPKAPK2, PLG, EDNRB, KLKB1, TLR4, MGLL, ESRRB, ELANE, TNKS2, UGCG, MAP2K4, ANPEP, ERBB2, CES2, PPIA, HTR2B, METAP1, KDM4A, CA2, ADAM33, FKBP4, GLRA1, ADRA2B, NQO2, P2RX3, EIF4A1, KCNJ1, LIPG, DPP7, ENPP1, FADS1, TRPV3, STAT3, APOB, PTP4A3, CTSZ, GBA2, MGAM, TYR, STK17B, PDE1C, PLAT, KCNA3, KCNA5, STK10, EPHB2, PPP1CA, MAP3K5, MMP1, RGS4, GRIN2B, ABL2, BMPR1B, TGFBR2, DNASE1L3, PDE9A, CDK1, PDE8B, LDHB, BAZ2A, BMP4, MAPK9, CES1, CDK8, MAPK8, CTSG, RGS8, SHC1, HDAC1, CDC42, PSMB5, IDH1, CD38, ESR2, CPT1B, SCN10A, DAPK3, ACE, S1PR5, CYP1A2, CA5B, DAPK2, XPO1, POLD1, HRH1, MERTK, MAPK1, NFKBIA, CTSV, SGPL1, PABPC1, RARG, RAC1, CSNK1A1, CCNA2, TOP1, GRK1, CETP, BTK, SLC46A1, RPS6KB1, SNCA, PDE4D, HDAC7, SLC1A3, LDHA, KISS1R, STS, HAO2, COQ8B, MDM2, NMUR2, RASGRP1, CDC25B, ECE2, MTOR, AURKB, OGFRL1, TRPV4, ADORA2A, GRK2, HSP90AB1, AURKC, SLC33A1, PYGB, TRPM2, IARS1, DGAT1, PEPD, MAP3K20, HK1, ADORA2B, LGALS9, ADORA3, TBXAS1, SRC, PRSS1, HK2, GC, SCARB1, NEK2, HNF4A, HSPA8, NR1D1, AHCY, PTGFR, GCK, CYP2A6, BCHE, PRKCI, CENPE, AKR1B10, PAOX, ODC1, SETD2, CHRNA3, CASP6, CYP1B1, FCER2, TNNI3K, DTYMK, PNP, EPHA4, HRAS, PAK4, DOT1L, CTBP2, RAP1A, MDH2, SMARCA2, CPT1A, RBP4, KLK5, AKT1, STK33, SIRT1, BCAT2, ENPEP, ESR1, P2RY11, MC1R, PLK1, HCRTR2, HTR6, PPP5C, LAP3, PTK6, GLB1, CHRM4, PPM1B, BRD9, PSMB8, BIRC2, CYP26B1, MAOB, NTSR2, TNKS, CCR8, TPO, TAAR1, PDE3A, CHRM5, ULK1, MMP14, POLL, CBX4, FURIN, G6PD, HTT, HAO1, PIK3CB, PTGDR2, CHUK, CHIA, MC5R, GSTM2, CALM1, RXRG, MAP3K7, AKT2, KCNK9, STAT6, PTGER2, ALPG, PLA2G7, NR1I3, FCGR1A, OGT, KCNN4, IDO1, SLC5A2, CHRNA7, STK26, OGA, ERCC5, PTK2B, SLC16A1, EPHX1, USP10, DUSP3, FFAR4, THRA, TRPC3, MAP2K7, MMP7, CTSA, FGF1, TMPRSS15, F2RL3, HSD11B2, PSEN1, EIF2AK1, PDE7A, MMP26, SETD7, PTPN11, TACR2, CTRC, POLH, CYP11B1, GRM2, PBRM1, AMD1, ADH1C, KLK2, KDM5A, MAPK13, NMT1, ALDH1A1, CA6, HDAC9, ICMT, PDE4A, PKM, ADAM17, BIRC3, UGT2B7, PI4KB, SLC10A1, PTGER3, SCN5A, MAP3K11, KLK7, PDGFRA, AURKA, GYS1, ACVRL1, HRH4, CPA3, PLEC, HDAC4, EPHB1, NOX4, HTR1A, BACE1, APP, PTPRG, MAPK12, NEU3, PGR, PRKDC, GABRA1, PDF, KCNMA1, EPHB3, TMIGD3, MARK2, CAMKK2, GALR2, PPID, TDO2, FFAR1, ADH1B, UQCRB, SLC5A1, MAPK3, GHSR, PRKAA1, DNMT3A, CLK2, PGC, FPGS, RXRB, PDE3B, POLA1, S1PR3, PTGS1, PPARD, FYN, METAP2, FDFT1, HIPK2, EHMT1, IKBKB, NTSR1, MET, DNM2, CPB2, KYNU, HSD17B2, POLB, GLP1R, BRD4, AXL, TUBB3, GRM7, DYRK1A, ERN1, OPRL1, PAK2, CA3, ADCY5, PARP1, MAN2A1, HSP90B1, CCR1, POLM, ULK2, C3AR1, HDAC8, ABCC9, PLA2G2A, SQLE, GHRL, SF3B3, CXCR2, KMO, NGFR, IMPDH1, GRM3, GRM1, RBBP9, MAP3K8, PHOSPHO1, TXK, ABCB11, MYLK, AGTR1, TTL, MPI, GIPR, TLR8, FABP4, FGFR1, FGF2, GAA, CAD, NAT1, CYP17A1, EPHA7, SLC47A2, SHH, KAT2B, PHF8, SLC28A2, LARS1, HSD17B14, STK36, TNK2, PDE11A, HPSE, RPS6KA5, F2RL1, CA13, PRSS3, HCK, TH, CXCR4, SERPINA6, NOS1, CSNK1G2, IGFBP1, GPR119, CSNK1G1, UTS2R, PON1, TYRO3, MBD2, PDE4B, NEU4, IGF1R, GAK, MAP2K2, VEGFA, EGLN2, GRIK2, GRIK3, FUCA1, F2, HIF1A, SELP, GABRA2, MAOA, UCHL1, IRAK1, HTR2C, AKR1C1, PARP10, SMO, PDE2A, BRD3, TGM1, GLRA2, STAT1, PDE5A, ABL1, CAMK2D, SELL, NEK1, PDGFRB, CISD1, KCNK3, STAT5B, ACP1, FOLR2, GLUL, GPBAR1, SAE1, PSMB1, TNFRSF1A, PORCN, KEAP1, GRIA2, CYP2C19, FTO, CCNT1, FDPS, PKN1, CD81, SLC29A1, MMP10, MAP3K14, MC3R, CCKBR, TBK1, CNOT7, SSTR4, JAK1, MTNR1B, TLR9, MDM4, TYK2, DNTT, USP1, TLR7, SLC10A2, PLA2G2D, PIP5K1C, HDAC5, ILK, HIPK1, SOAT1, RPS6KA1, NR3C2, GRPR, GLI1, OXTR, ICAM1, HTR1E, DYRK1B, RORC, PDE1B, CASR, ANO1, PYGL, RHOA, NEK6, GART, TOP2A, NCEH1, PTPN2, CSK, PDPK1, MKNK2, CECR2, MAPK14, PLA2G4A, NUAK1, NLRP3, LNPEP, PDYN, CYP24A1, DYRK2, CA1, MAP4K4, HCAR3, CBR1, PRCP, DDO, NOTUM, RAF1, NR5A2, GALR3, GPR88, SLC22A6, MLNR, ALDH2, PAK1, KDM4B, POLG, EPHA2, GRK6, GALR1, TRAP1, GRIA1, TKT, CTSS, SI, LTB4R, MAP3K1, CXCR3, HDAC10, EPHA6, RPS6KA2, PI4KA, NAE1, MME, P2RX7, NOD2, CA4, RIPK3, ALOX5, EGLN3, CCR4, DRD4, F11, SLC7A5, CALCRL, CAPN2, PTGDR, NR1H3, MMP8, PRKCZ, PIK3CG, ABCG2, XIAP, GSTP1, HDAC6, ADCYAP1R1, GRM4, QRFPR, GNPAT, GLI2, KCNN3, P2RY12, HSPA1A, IL6, SLC5A11, SIRT2, PIK3R1, PDK4, CA12, CFD, EZH2, CYP1A1, NPC1L1, HTR5A, CPB1, IGFBP3, TTR, MPEG1, FRK, S1PR2, SLC6A2, HSD17B7, DCTPP1, PDCD4, SRM, SLC2A1, CYP2C9, ADRA2A, TK2, EPHA8, BRAF, SLC6A15, NR1H2, SCN9A, GUSB, SLC18A2, HIPK4, MCL1, PIM2, TYMS, PLAU, DRD3, SLC9A1, PDE4C, AAK1, PDE1A, RNPEP, EHMT2, CPA1, CDC45, CA9, BDKRB2, PRKD2, RCE1, AMPD3, EPHA3, KAT2A, THRB, KDM4C, PRKCQ, CSNK2A1, PGD, CDK5, KDM1A, PPIB, PPP2R5A, CXCL8, ALOX5AP, CACNA1B, ATP12A, PROKR1, ALDH3A1, PTK2, OPRD1, ENTPD2, NTRK1, CHRM2, LTA4H, ACACB, CMA1, CDC25A, TACR3, FKBP5, PAM, NR5A1, PPP1CC, CCR3, PRMT3, FOLH1, YARS1, MMP3, FFAR2, DPP4, CTNNB1, HSD17B1, PHKG2, JMJD1C, ECE1, PTPN1, CNR1, TAOK3, CPT2, P4HTM, PTGS2, EPHA1, FASN, CDK6, SCD, GLO1, TDP1, PRKCE, HSD17B3, TRPV1, PRKACA, NQO1, PLK3, DAPK1, SCN2A, CEL, CASP2, INSR, EIF2AK2, GRK7, VARS1, PTPRF, TDP2, NAMPT, KDM4E, ADCY10, CREBBP, FLT3, HLA-A, PTPRC, ESRRA, ZAP70, TK1, MAP3K9, USP13, RXRA, RPA1, CXCR1, ACKR3, ABCC1, IGFBP6, PLK4, NR4A1, GABBR1, HTR1D, SLC18A3, MALT1, CA14, FOLR1, TNF, SLCO1B1, CILK1, DNMT1, CLK1, HCRTR1, PTPRB, PDE10A, MOGAT2, MPO, CYP11B2, NR1H4, SLC6A9, ESRRG, TAS2R31, AMPD2, PLA2G5, CYP26A1, GPR35, SLC6A4, SLC5A7, KLK1, F13A1, CCR9, VRK2, SLC22A2, LIPA, FGR, KDM5C, MPG, UBLCP1, MAPK10, LGALS3, DHCR7, VCAM1, SERPINE1, VCP, TTK, ABHD6, IDE, PCSK7, NOS3, ABCB1, PPARA, CASP3, GNRHR, LIPE, ADORA1, GRIK5, CHEK2, MAP2K3, GRB2, PLA2G4B, ACVR1B, WEE1, HTR1B, RNASE2, NR0B2, DPP8, GPR139, NPFFR2, MAPK11, SYK, FUT7, LGALS7, MTNR1A, RARB, CTRB1, CFTR, TAOK2, DGAT2, CDK9, KDM4D, HSF1, GBA1, BCL2, ITGA4, BMX, ADRB1, GABRR1, MARK1, CHRNA4, GLS, SRD5A2, TRPM8, BRPF1, FABP2, TSPO, GGH, ACVR1, RIPK1, HTR3A, S1PR1, TNFRSF10A, NAALAD2, PDK2, ALOX15, FBP1, GRIN1, ACP3, UPP1, CAPN1, LYPLA1, EPRS1, RARA, MMP15, ADA, GCGR, DUT, PTGES, ALOX15B, SOAT2, SLC6A12, MMEL1, EPHA5, CA7, COMT, FGFR4, LYPLA2, MMP17, F7, AMY1A, PREP, PIM3, PLCG1, STK16, JAK2, SLC6A3, SLC28A3, CDK13, CBX7, PGF, ITGAL, PARP3, CSNK1D, MMP12, CDK4, SIRT3, ARG1, GSTA1, C1R, HSD11B1, CDK7, KDM6B, MAN1B1, LRRK2, AKR1C2, ABAT, CRHR1, OXER1, MAP2K1, RAPGEF4, ROCK2, GPR55, PNMT, EIF4E, GSK3B, TYMP, RORA, PIK3CA, AGTR2, SLC27A4, IGFBP5, LIMK2, HCAR2, TRPC6, CHRM1, PANK3, CARM1, CTSH, MAK, ATP1A1, BDKRB1, ALB, CLK3, AOC3, ADAMTS4, BRD2, SLC15A1, SHBG, ERBB4, ATIC, DRD2, PYGM, KDM2A, LIG1, KCNN1
